Source: Rummagene, which extracts columns of genes from supplementary tables. Genes are given as human symbols even where the study used another organism, and not in the table's order.

Genes (5): CCL4, CXCL13, CCL20, CD40, GAPDH
Column: main.nxml--Primer
Caption: manufacturer's protocol. To analyze the cytokine gene expression, primers were designed using Primer-BLAST (https://www.ncbi.nlm.nih.gov/tools/primer-blast/) (**Table 1**)  Sequence of primers for qRT-PCR analysis of gene expressionGAPDHRIL-1βIFN-γIL-12p40CCL4CXCL13CCL20CD40

Paper: PMC7598012
